Source: Rummagene, which extracts columns of genes from supplementary tables. Genes are given as human symbols even where the study used another organism, and not in the table's order.

Genes (8): CTPS1 E2F8 KCNH1 KRT34 SCN9A SCRG1 SDF2L1 SGCG
Column: CTM2-13-e1292-s001.docx-2-Gene_Symbol
Caption: are highly correlated with TGF‐β1 expression (correlation coefficient > 0.8, Figure 1B and Table **S1**)  Supporting Information  Click here for additional data file

Genes (8): ADAMTS6 BRIP1 CAP2 EDN1 HECW2 PCK2 TPM1 XYLT1
Column: CTM2-13-e1292-s001.docx-2-Gene_Symbol_1; CTM2-13-e1292-s001.docx-2-Unnamed_2
Caption: are highly correlated with TGF‐β1 expression (correlation coefficient > 0.8, Figure 1B and Table **S1**)  Supporting Information  Click here for additional data file

Genes (8): CDC6 CDH15 EGR2 LMO7 NRG1 POLQ RTKN2 TNFRSF9
Column: CTM2-13-e1292-s001.docx-2-Unnamed_3
Caption: are highly correlated with TGF‐β1 expression (correlation coefficient > 0.8, Figure 1B and Table **S1**)  Supporting Information  Click here for additional data file

Genes (8): AMIGO2 CCNE2 CDC45 CLSPN EXO1 HELLS SLFNL1 TCIM
Column: CTM2-13-e1292-s001.docx-2-Unnamed_4
Caption: are highly correlated with TGF‐β1 expression (correlation coefficient > 0.8, Figure 1B and Table **S1**)  Supporting Information  Click here for additional data file

Genes (8): ATP10A EFR3B FGF14 HHAT KIF14 MAMDC2 PAQR4 ULBP2
Column: CTM2-13-e1292-s001.docx-2-Unnamed_5
Caption: are highly correlated with TGF‐β1 expression (correlation coefficient > 0.8, Figure 1B and Table **S1**)  Supporting Information  Click here for additional data file

Genes (7): ADAM19 DKK1 LIMS2 LRRC15 MKI67 PTPRE SLC7A5
Column: CTM2-13-e1292-s001.docx-2-Unnamed_6
Caption: are highly correlated with TGF‐β1 expression (correlation coefficient > 0.8, Figure 1B and Table **S1**)  Supporting Information  Click here for additional data file

Genes (16): CIDEC CNR1 DES DUSP10 HR IKZF2 LAMA4 MEF2C NPR3 PLPPR3 PPL SEMA3B SLC39A8 SOBP TRAF3IP2 WFDC3
Column: CTM2-13-e1292-s001.docx-3-Gene_Symbol
Caption: are highly correlated with TGF‐β1 expression (correlation coefficient > 0.8, Figure 1B and Table **S1**)  Supporting Information  Click here for additional data file

Genes (17): A2M AXIN2 CACNB2 CD1D COL9A3 DENND2D DTNA DUSP4 ENPP5 GPR162 KCNG2 MAFB MAP7D2 NR4A2 PRKN SRGAP3 TBX2
Column: CTM2-13-e1292-s001.docx-3-Gene_Symbol_1; CTM2-13-e1292-s001.docx-3-Unnamed_2
Caption: are highly correlated with TGF‐β1 expression (correlation coefficient > 0.8, Figure 1B and Table **S1**)  Supporting Information  Click here for additional data file

Genes (17): ABTB3 ANGPT1 CA11 CEBPD CYP3A7 EFNB3 ELANE ENOX1 IL1R1 PC PCDH18 PIK3R3 PTCHD4 SCNN1A SEMA6B SNAP25 SOX5
Column: CTM2-13-e1292-s001.docx-3-Unnamed_3
Caption: are highly correlated with TGF‐β1 expression (correlation coefficient > 0.8, Figure 1B and Table **S1**)  Supporting Information  Click here for additional data file

Genes (17): ABLIM1 ADAMTS9 ANGPTL2 CRABP2 EFNA1 FAM13C FOXG1 INHBB INPP5D ITGB8 NPR1 RAPGEFL1 RNF112 SGPP2 SIX2 YPEL4 ZNF467
Column: CTM2-13-e1292-s001.docx-3-Unnamed_4
Caption: are highly correlated with TGF‐β1 expression (correlation coefficient > 0.8, Figure 1B and Table **S1**)  Supporting Information  Click here for additional data file

Genes (17): ACBD4 ARHGAP6 C1QTNF1 C3 CHL1 CXCL6 FGFR4 IL6R KCND2 PF4V1 PIANP PTGDR2 RORB SFMBT2 SLC16A6 SLC1A3 TLE2
Column: CTM2-13-e1292-s001.docx-3-Unnamed_5
Caption: are highly correlated with TGF‐β1 expression (correlation coefficient > 0.8, Figure 1B and Table **S1**)  Supporting Information  Click here for additional data file

Genes (16): AMPH CDKN1C CHRM2 CXCL12 CYP3A7 EPHB6 HPD IL33R MMP23B MXRA5 RMDN2 SECTM1 SULF2 TCEA3 TNFAIP2 VWA5A
Column: CTM2-13-e1292-s001.docx-3-Unnamed_6
Caption: are highly correlated with TGF‐β1 expression (correlation coefficient > 0.8, Figure 1B and Table **S1**)  Supporting Information  Click here for additional data file

Paper: PMC10267427
